Paper: PMC5663998
Source: Rummagene, which extracts columns of genes from supplementary tables. Genes are given as human symbols even where the study used another organism, and not in the table's order.

Column: MOL2-11-1595-s001.docx-0-Abbr; MOL2-11-1595-s001.docx-1-Gene
Caption: from an omental (omentum) metastasis and not from their corresponding primary cancer location (Table **S1**)  Fig. S1. Relative quantitation of abundances of sialylation levels (mono‐, di‐ and tri‐) and branching patterns of N‐ and O‐glycans. Fig. S2. Representative MS2 fragment ion spectra depicting the diagnostic ions of bisecting GlcNAc type N‐glycans in serous cancers. Fig. S3. Representative extracted ion chromatograms (EIC) of glycan masses bearing terminal LacdiNAc (GalNAc‐GlcNAc) at m/z 913.92− and sialylated LacdiNAc (Neu5Ac‐GalNAc‐GlcNAc) at m/z 1205.02− serous ovarian and peritoneal cancers. Table S1. Source and clinico‐pathological information of serous cancer specimens. Table S2. Proposed N‐ and O‐glycan structures detected on the membrane proteins of serous cancers derived from the ovary and peritoneum. Table S3. QPCR parameters providing the standard curve parameters for each primer pair on 8 targeted genes. Table S4. QPCR parameters providing the standard curve parameters for each primer pair on 8 targeted genes  Click here for additional data file
Genes (8): B4GALNT3, B4GALNT4, HSP90AB1, SDHA, ST3GAL4, ST3GAL5, ST6GAL2, YWHAZ
